Source: Rummagene, which extracts columns of genes from supplementary tables. Genes are given as human symbols even where the study used another organism, and not in the table's order.

Genes (21): OTX1 CR1L LHX2 GHSR PCDHGB6 PRLHR MEX3A C1QL4 OXTR PCDHGB7 IRX5 FOXG1 PRRX1 NEFM OSR2 PITX1 H1-3 ZIC4 KCNG3 CYP26C1 TSPYL5
Column: 12916_2025_4115_MOESM1_ESM.xlsx-Table_S2-Table_S2_Characteristics_of_the_21_candidate_methylation_blocks_in_discovery_stage

Paper: PMC12067762
